Paper: PMC13720379
Source: Rummagene, which extracts columns of genes from supplementary tables. Genes are given as human symbols even where the study used another organism, and not in the table's order.

Column: v1.xml-Table_1-Gene
Genes (12): COL2A1, COL1A1, MKX, SCX, TNC, LPL, GAPDH, TNMD, SPP1, C1QTNF3, ACAN, RUNX2
